Paper: PMC10682476
Gene lists read by software from the paper's tables and supplementary files (Rummagene). Names were converted to human gene symbols, whatever the organism studied; row order is not kept.

Column: v1.xml-Table_I-Upstream_mediator
Genes (5): CSF2, IL6, IL1B, TNF, IL33
